Gene lists read by software from the paper's tables and supplementary files (Rummagene). Names were converted to human gene symbols, whatever the organism studied; row order is not kept.

Genes (1965): PTGES2 ZNF148 ESRRB PPP1R8 ZNF8 ARID4B PHB1 ABCG1 BMP2 MLLT3 NHLH1 KLF16 ZNF449 ZNF280D FOXJ2 RARA RHOA ZNF260 RPS6KA4 FOXP3 TFAP2C BTAF1 ZC3H12B SUV39H2 SIRT2 NFE2 BCL9L LHX5 CDYL ZNF823 ZNHIT3 MAP2K1 HMX2 ZBTB7A LMO4 RPS27A SREBF1 KCNH6 ZNF474 BMP7 LRRFIP1 IL31RA TP53 KCNH2 HDAC6 ZNF654 PROX1 ZBTB22 PRKAR1A GLI1 RBBP4 ZNF511 CBX6 RBPJL PAX3 PNRC2 KLF5 HMGA2 BARX2 RCOR3 SNAI2 ASCL1 NOTO TAF4B TCEAL5 PSRC1 ISL2 RBBP7 BBX TSSK4 NRIP2 MYCN FOXL1 EN1 FOXG1 MED16 INSR BTG2 SEC14L2 IRX2 PAX6 RC3H1 ZNF473 SIX4 PARP14 EYA2 PBX1 ZDHHC14 ZNF354C FOXO1 ELK4 MYF5 EAF2 ZFHX2 FOXF1 HR ZNF263 KLF6 CARHSP1 PSMD9 E2F8 PAF1 HOXB4 ZBTB11 HOXC6 ZNF446 LEF1 HES5 RBPJ CEBPB NEDD8 LYL1 HMBOX1 APP ZNF770 SRF ECD SMAD2 ELK1 ZSCAN20 DLX1 NTF3 ZFPM2 KAT2B GDNF RBM15 DDIT3 ZNF329 CCNC SAFB IRAK2 PRRX1 CC2D1A GCM2 NAT14 SHH HNF4G ZRANB1 MTA2 STAT3 SAFB2 CCDC85B CDCA7 DLX6 SOX17 ERF DMRTA1 RORC NFATC4 STAT4 NR3C1 IRF5 ASF1A ZBTB43 IKBKG GLIS2 GPS2 SBNO2 PHF1 ZNF365 FADS1 AFF1 CSDC2 CREB3 PLAGL1 PNN FABP4 ERCC2 GATA6 VGLL2 ZBTB25 ZC3H8 ZFAND2B NKX3-1 PSPC1 SSBP3 ECSIT TLX1 CCNE1 ZNF616 ZDHHC23 VEZF1 BMP6 MAF1 ZHX1 ZZZ3 EBF3 HIRA ZNF14 PAX8 IFNK ZNF287 DMD MAFF ETS1 TAF1B ZNF541 ZNF846 MAP3K1 EWSR1 NOTCH1 ATXN3 PPARD BRWD1 OLIG3 KLF8 TRIM32 NFAT5 MSRB2 BCL2 SOD2 APBB1 ZBTB1 PLAG1 ZNF569 FOXA2 ZNF652 CDC5L DRD3 DEK POFUT1 ZDHHC5 DPF3 CCNH NSD2 DR1 LBH ZNF354B ZDHHC9 IL17F HOXA7 CEBPZ GRHL2 HOXA1 TBX10 PIAS4 FLI1 VGLL4 NOTCH4 AHCTF1 TCF23 EBF1 SMAD3 ALX3 SOX7 PDE8B GLI3 ZEB2 ZKSCAN1 CARD11 HMGB1 BCL3 PATZ1 OSM ZNHIT2 ATXN7L3 CDKN1B PAX5 SCAND1 CHD6 HIVEP3 RTL4 POGZ CITED2 PBX4 IKZF1 EGR2 MAGED1 RFXANK ELF1 ATOH8 TFAM PRDM10 GPBP1L1 TSC22D2 PRDM5 RFXAP GTF2H4 NFKBIA ZFHX4 ZNF227 ZNF250 GRHL3 ZZEF1 PHF20 SORBS3 RELB POLR3G GTF2IRD1 E2F1 ATRX ELP2 PPP2R1A ZSCAN10 NFATC2IP SALL4 LIMD1 ELOF1 PLRG1 ZNF821 ZBTB2 NUP62 MAP3K13 MEOX1 IRX6 MEF2C LMO3 BATF ZBTB44 BCORL1 CTNNBIP1 NR0B2 ZCCHC2 UBA3 USP16 MCM5 E4F1 TNFSF4 ZSCAN18 HIC1 TERF2 EID2 JDP2 CBX4 ZNF35 CALR IRAK1BP1 JARID2 ZNF219 IRF8 ZNF775 TAF3 TP73 TLE6 SERTAD3 TXNIP BMAL2 PIR GFI1B PTH CBL HNRNPUL1 ZNF710 ZNF2 AHR REM2 PCGF3 LBX2 INSM2 ALX4 HDAC11 SLA2 ALX1 NKX2-1 CREG1 HOXB6 HOXA5 RXRB ZC3H3 NR4A1 ZBTB24 PKNOX2 ZBTB4 SF1 ZIC1 TLE2 NFIB MLX POLR1H ARID3C IL5 MIER1 MIXL1 ADNP KAT2A HEY2 ELOB HES3 CGGBP1 BDP1 ZNF346 ATF1 BMAL1 ZNF689 FEV ZMAT4 PFN1 HOXD8 EID1 CREB3L3 BPTF TNFRSF4 PIM1 GAS7 BMP15 FRY ZFP36 KLF7 FUBP3 PBX2 NKX2-5 MXD4 PBRM1 ZNF142 ZBTB17 GLRX2 NR2E3 HMGA1 ZNF93 GLIS1 HMG20B WWTR1 CEBPE ZNF445 ZNF622 TGFB1 ZMAT2 SP5 PSMC3IP RHOQ ZBTB38 TARBP2 ZNF335 MTDH AFAP1L2 TAF1 ZFP14 ZNF454 USF1 CDKN2A HES6 PQBP1 DMRTA2 MMS19 RAN SMARCAD1 POLR3F THAP7 UHRF1 NFE2L2 TGFBR1 DENND4A YBX1 ZBTB9 PPIE ASF1B SNAPC2 ZNF286A SP8 ZMYM6 RFX5 DPF2 MYC ZNF565 SNAI3 PSMC5 ZFYVE16 C1D CHD2 HBP1 RAX TEAD2 ZNF787 ACTL6B BARX1 DTX1 ASXL2 CIAO1 MEF2D FLNA HOXA6 HDAC10 ZIK1 ASXL3 RLF IGHMBP2 ZFP82 ING2 ETV6 NR2F6 LMCD1 IRX1 ZNF467 RIPK2 SND1 ZNF574 LIN28B PAWR LMX1B LZTS1 MAEL ESRRA CALCOCO1 VAX2 GPBP1 YBX2 TRERF1 HIF1A ADRB2 PAX4 VAX1 NFRKB HOXB3 NEUROG2 TAL2 POU4F1 MLXIPL PRMT7 RHEBL1 NCOA2 CHD9 ZFP92 TCEA2 RREB1 SOX21 GTF2E1 CREBL2 KLF11 SIRT3 SIN3A THOC1 SATB2 HELT RPS6KA5 PSMC3 THRB NFKB2 HNRNPAB ZFR RNF20 ZMYND15 GSX2 IL16 IRF7 MYOD1 ZNF592 CHAF1A ASH2L SP4 HES7 NAB1 IFT57 CUX1 E2F3 ZUP1 ZNHIT6 PKIA CRY1 MCM6 ING5 CITED4 ELL2 LHX3 FUBP1 NCOA4 FOXN1 HOXD10 DEDD LMX1A NR1I2 SOX13 ZNF292 ICAM1 NEUROG3 ONECUT2 MRPL28 HIPK2 CREM PRDM9 DPF1 NR4A2 GCLC IL22 ZNF629 MAML2 ZNF597 ZNF235 SIVA1 PLAGL2 ZNF784 RARB IRF9 TBX3 HELLS SOX1 ATF2 HAT1 ZNF22 CDK2 ZBED3 RARG HOXB8 MRPL12 ZNF180 FST MAP2K3 RBBP8 ZKSCAN2 NFYA PPP1R13L DEAF1 SFMBT1 ZCCHC8 SMARCA2 ETV3 IL11 ZFP57 NFYC NDN MDFI PRDM4 SNAPC1 CHD1 ASCL3 LCOR NRIP1 PFDN5 FEZF1 SHOX2 MEIS1 MED21 TWIST2 ETV1 KRAS TLE4 POU6F1 BLM PNRC1 TSC22D3 PRDM2 GATA1 FOXD4 SP7 REXO4 SP100 TRIM33 ELAVL2 MCTS1 HOXD11 ZNF606 POGK ZNF317 CBY1 ZHX3 DMTF1 ISX EYA4 L3MBTL2 SP1 RCBTB1 ZXDB SOX2 ZC3H13 RBCK1 ESR2 ZNF512B ZDHHC11B HIVEP1 CAVIN1 PRMT5 CALCA ZC3HC1 GLIS3 HCFC2 PSIP1 CSDE1 ACVRL1 RUNX1T1 TBX6 ARHGAP22 MLLT1 GATA2 TMPO TAL1 ETV5 ZDHHC22 RPS3 BACH1 MAMLD1 UBE2N NR6A1 BMP4 SETDB1 RING1 DACH2 TGIF2 RFC1 CNOT7 SSBP4 ZFP36L1 CCNL2 SAP18 GTF2H2 LRCH4 MORF4L1 ZNF175 MYO6 BSX TFDP2 SKAP1 IL17A CHD4 ZNF800 ZNF32 ABLIM3 ZNF213 MAFB PRDM6 ZNF593 OTP CEBPA ZNF608 DLX3 MALT1 FOXP1 TRIM27 ATF5 PITX1 HMX3 NLRP3 CBX8 CIZ1 IGF1 CNOT1 HMGN1 ZFP64 CRX TFEB ZKSCAN4 CRY2 NFKB1 ASCC2 UBN1 IRF2BP1 HDAC9 ZBTB6 ASH1L PKNOX1 ZNF665 TLR4 TSHZ1 ZMYM1 KLF15 CHD3 PGBD1 GATA4 HSF1 RAD54L2 TICAM1 MYF6 NODAL DMAP1 NFKBIZ ZBTB45 CNBP RPL6 SAP30 ZNF516 BRCA2 BRPF1 LIN54 ZNF691 HBZ ZNF706 ZBTB39 CREBZF TOX2 ZNF217 SIRT7 NFKBIB PHF12 POU2F1 TERF2IP ZBTB37 ENG TSLIG1 DMRT2 VSX1 ZNF274 OVOL1 TGS1 IRAK3 HOXC5 JMJD1C TNFRSF1A ZNHIT1 HEY1 ZCCHC24 HES1 ZBTB20 NEUROD6 EYA1 TIMELESS NFAM1 RAB18 KEAP1 TAF9B TEAD1 IGF2 HOXC9 MBD3 NR1D1 MBD2 HOMEZ ZNF410 NOTCH2 MAML3 FOXE3 XBP1 PHF2 ZMYM5 PRKDC CRABP2 EMX2 ASCL2 E2F2 DNLZ SCML2 ZNF653 ANKRD1 ZFAND1 SUZ12 BAZ2B RIPK3 ZNF469 CREB5 PHOX2A ZMAT3 TGFB1I1 PDCD4 POLR3K ZBTB41 HES2 INS RB1 ZNF385B ZFP42 APBB2 FOXJ3 KLF13 NR1H3 GDF2 TAX1BP3 SOX6 KLF10 ZMYND19 MEN1 ZNF366 ZC3H12A ZNF319 TLX3 ACAD8 ZNF628 PPP2CA FRYL CAND2 ZC3H18 IRX3 FOXD3 HEYL ZC3HAV1 ZCCHC4 ZNF512 TSHZ3 FOXP4 NMI ANKZF1 MSC LHX6 TCF15 HDGF SIRT5 DBP TCF21 ZFP30 HTT TTF1 PHF21A KLF2 PUF60 SUMO1 ZMYM2 STK36 HSF4 JUNB MKX HAND1 CNOT4 PITX2 SNX6 VPS25 CBFB ZDHHC2 ZDHHC24 SERTAD1 MCM2 CNOT9 ZNF717 SNAPC5 HTATSF1 CELSR2 ID3 MYNN MORC3 ZBTB26 ZNF174 ZDHHC17 PTPRU SUPT6H STAT5A NR0B1 ABCG4 ZNF566 KCNH1 CHAF1B NOTCH3 POU5F1 ANP32A BCOR RB1CC1 ZNF25 ZNF668 NEO1 L3MBTL4 MED25 UBB ASXL1 ZSWIM2 ZNF277 SMAD5 ZNF426 TSG101 JMJD6 ZBED4 CCNA2 ZC3H7A DEDD2 CTCF DNMT3A HOXD4 SUPT7L TCF7 ZFYVE19 NOD2 ZNF236 ELF3 PHTF1 SOX10 GBX2 RPS14 LDB2 ZFP1 SIM1 THAP11 ZNF526 RCAN1 KCNH4 VEGFA ZNF513 HOXD1 MED29 ZNF451 CDX4 SMARCA4 MAFK TLR3 ZNF791 FOXR1 PGR ZNF275 FOXF2 FHL5 TCF25 SOX12 FOXJ1 ZNF579 PPRC1 PPARG SNIP1 CHD8 BCL10 MTF2 EPC1 MCM8 NFIX MCM7 ZFP28 HOXC13 GABPB1 ZNF658 FOXO4 ELL ZNF619 DMRTB1 RUNX3 ZNF623 BNC2 TFCP2 GMEB2 NR1H4 MYBBP1A TSHZ2 CASK SMARCA5 HESX1 SAP130 KCNH3 FLII IRF3 BCL6B AGRN TWIST1 SOX9 TFCP2L1 GMCL1 UNCX KHSRP IKZF5 NR5A2 REL SMAD1 TNNI2 CAMKK2 ZNF488 ZBTB5 PAX1 CBFA2T3 F2R ZNF341 ZNF169 ZNF711 MAPK1 ZNF408 ZCCHC17 ARID1A MXD3 MAX MIER2 TEF TTF2 FOS HOXC12 TRIB3 IL6R NLRC3 ARNT ZNF202 ZMIZ2 DZIP3 GTF2E2 BRCA1 NME2 ZGPAT ZFPL1 TGIF2LX TRIM29 ZFP90 ZCWPW1 NR2C2 ZNF750 ZC3H10 PURB ZIC3 ZNF609 MYT1L MYT1 ZCCHC10 SALL2 TLE5 ELL3 GATA5 HHEX ZDHHC4 LZTFL1 PPM1A ZNF7 IRF2 FOXB2 HDAC5 ADORA2A ACTR5 IFNB1 CAMTA1 GLI2 ERN1 COPS5 ZNF639 GABPA HSFY2 ZNF808 ZBTB32 CASP8AP2 SAP30BP ZKSCAN5 FZD1 TAF2 GRIN1 HOXB5 ETV4 HSF5 WWP1 FOXB1 IRF4 ZNF268 TEAD4 DLX5 GBX1 CIAO3 HOXA2 PASK EGR3 CBX7 AKNA BANP BRDT ZNF646 EID3 E2F6 IL10 AFF4 CNOT3 ZDHHC3 CRTC1 ZFHX3 PER3 UBE2V1 POU4F2 ZNF385A BCL6 IRF2BP2 EREG ZDHHC8 HIVEP2 ZNF768 POU4F3 SMAD7 SKI ZFP37 FEZF2 EBF4 JRKL ZNF627 PER1 SUPT4H1 ZNF12 POU3F4 CDX2 KAT5 CAMK4 TBX2 MSX1 IRF6 HOXC8 RFX2 ZDHHC1 ETS2 TUT4 DAXX PLA2G1B ZNF76 NMRAL1 SNW1 ZNF394 USP22 RPL7L1 ZC3H7B ZNF521 MYSM1 SIRT1 PHTF2 ZCCHC9 MLXIP PKIG GTF2A1L PYCARD ACVR1 CXXC1 MRTFA SOHLH1 ZC3H14 FOXD2 RERE AGT BARHL2 ACTN2 ZMYND8 ZNF598 NRK MCM4 SP6 EBF2 CDKN1C ACVR1B ENY2 CNOT8 ZNF367 HOXA11 ZBTB7C ZRSR2 SCMH1 ZCCHC12 DACH1 CREB1 PA2G4 SIX6 ATF7 SUPT5H SLC26A3 IL4 RGMB FOXA3 KCNH7 ZNF157 ZMYND11 AIRE OVOL2 SNAPC3 RRN3 TLE1 SREBF2 POLR2A ILF2 ZNF783 SOX14 ZNF518A CTNND1 CIITA ZBTB34 HIP1 ZNF205 SETD2 STAT6 ZSCAN2 TSPYL2 SLTM ZNF777 TBR1 ZNF251 LHX2 RBAK ZMYM4 RHOH TIGD3 ZNF707 BMI1 ZNF532 BRD8 ZNF786 SOHLH2 FOXC2 GTF2IRD2 PRDM16 ZNF563 FOXN4 ZFP3 ZNF296 RNF10 ZNF585A HOXD9 HOXD12 MDM4 MOV10 PRDM13 ZNF324B CREB3L1 NOAZFP ZNF362 TNP1 NUFIP1 PEX14 CHURC1 THAP1 KHDRBS1 RUNX1 ZNF18 SPZ1 MLLT10 HOXB7 ZBTB3 TBPL2 BATF2 ZMIZ1 TULP3 CD80 TFE3 ZDBF2 TBX19 ZNF124 TRPS1 TCEAL1 MTA3 EVX1 LHX9 TFDP1 TMF1 ZNF334 ZNF746 XRCC6 FERD3L MAPK15 ATXN1 IFNAR2 MAFA SOX11 PHF6 GABPB2 CUX2 TGFB3 RIPPLY1 VGLL3 MRTFB L3MBTL3 RC3H2 ZNF790 FOXQ1 ERC1 LHX8 TIGD4 NCOR1 ARID3A ZNF182 ARID5B MNX1 SCAP TAF9 GTF2H5 PIAS1 SMAD6 LIF HELZ ZFAT EOMES BRIP1 ZMYM3 RFX7 BATF3 HOXA10 ARID3B PROP1 SIX5 HLTF ZNF804A IGSF1 HIF1AN ZSCAN22 HSBP1 JAK2 NEUROG1 ZFP62 TBX20 RIOX1 ING3 CSRNP3 ZNF282 TRAK1 YWHAB ZNF580 BCL11B IKZF2 HOXA9 PCGF6 ACVR2B WNT1 DNMT3L UIMC1 ZBBX ZFYVE26 PEG3 NKX2-2 TRIM25 DLX4 HDAC2 OLIG1 NRF1 STAT1 HMG20A TCF12 ATF4 TEAD3 ELP3 NPAT CBFA2T2 TRAK2 ZNF638 ASCC1 VPS36 TAF5 MAZ ZNF24 ATOH1 WIZ WASL NR1H2 EYA3 IFI16 DLX2 FOXK2 TBPL1 DCC CCNL1 NFATC1 HLX ZRANB3 NFATC2 SQSTM1 SUPT3H NRBF2 HDAC8 TIAL1 HOXD3 PHOX2B GZF1 MNT GATAD2B SSX5 CREB3L2 MITF ZIC2 STAT2 ZNF436 CTBP2 ZNF280C GMEB1 FOXM1 TCEAL3 ZBTB10 RBL1 ZNF624 CBX2 CCDC59 DDX5 BACH2 ZCCHC13 TERF1 MEIS2 ZSWIM3 ZNF185 KLHL31 CASZ1 ZMAT1 ZNF664 NRG1 ABRA EGR1 RNF6 MYBL1 ID1 HOXB9 FGF10 ZNF496 NCOA6 FHL2 HNRNPD NSD1 TBL1X ZNF558 SIGIRR NEUROD1 KLF17 DMRT1 TBX4 CTNND2 YAF2 CRTC3 TSC22D1 TBX22 TSC22D4 ZSCAN21 HOXD13 CAMTA2 PCBD1 DNMT1 LHX1 PAX7 ZNF503 PITX3 ZCCHC14 ZFAND6 CITED1 ZC3H6 TAF8 INHBA DNAJA3 SIRT6 SP2 ZNF471 ZNF23 ZFYVE28 DMRTC2 GRHL1 KCNIP3 BRF2 ZNF692 TAF6L TBX18 TRAFD1 CIC SMARCB1 PRDM12 SMARCD1 TCEA3 ATN1 ZNF655 MBD1 CAMK2A CRK CAT ERN2 TBX21 KHDRBS2 EGLN1 MAML1 RNF14 EAF1 POU6F2 TRIM28 LITAF PFDN1 NAB2 ZNF48 PAX2 HCLS1 NANOG EHMT1 ZKSCAN3 EPAS1 NFIA BMP3 ZNF763 ZMAT5 REST MYOCD PER2 TGIF1 MYPOP RNF2 JAZF1 MAPK8IP1 FOXD1 EDA2R HOXB2 DVL3 ARNT2 TLR2 ZBTB33 CRTC2 VDR FOXL2 NPAS3 PREB PIAS2 TRIP13 BCLAF1 MBTD1 ZNF354A IKZF3 RTF1 TBXT PML MED27 NFE2L3 PRRX2 SMARCE1 NKX2-3 RBL2 ZNF688 ZNF326 SKIL RTL3 DNTTIP2 FOXN3 LDB1 TFAP2B ZDHHC13 HIC2 FGF2 PPARA DMRT3 NR2C1 PTF1A SUB1 TMX1 PHF5A IL1B TRIM16 TFAP4 SATB1 ZNF43 ZEB1 MTF1 TBX5 NR5A1 ARID5A IRF1 NPAS1 RUVBL1 ZNFX1 MSTN ZC3H12C NFATC3 ELP1 HLF EDF1 SMARCC1 GDF6 MECP2 HMX1 HABP4 BAZ1A XRN2 ZNF280B NR1D2 TCF4 PHF19 NR4A3 SRA1 TP63 RORB OTX2 RXRG S100A1 NDUFA13 NCOA7 NKX2-6 ZNF281 ZSWIM1 PRDM15 MEOX2 SIN3B RFX1 ZDHHC21 ZNF276 ST18 SOX15 ELK3 ZNF524 EN2 ZNF300 ZNF273 GSX1 ZNF318 GCM1 ZBTB40 MYOG KLF4 RIPK1 NR3C2 TOB1 ZNF839 PRMT6 TOPORS EP300 MNAT1 ATP8B1 HMOX1 MLLT6 DBX2 HDAC4 ZFP2 ZIM2 TLX2 CDK9 POU2AF1 SOX3 SOX5 ZDHHC20 RELA MYCBP2 ITGB3BP ESRRG MYB VSX2 MDM2 ZNF687 ZNF428 RASSF7 BAZ2A ILF3 TARDBP SPIB ZNF438 EGR4 ELF2 ZNF398 SERTAD2 SIX1 ABL1 ERCC3 ZNF546 CDK7 MORF4L2 IL6 ZNF827 MZF1 ZNF3 ZNF184 DDX54 FIZ1 RBM39 SMARCC2 CREB3L4 POU5F2 NHLH2 MESP1 HOXA13 WDR77 TFAP2D TRIP11 BCL7A ZNF551 ZC3H15 ING4 ZNF518B KCNH5 ZNF407 CSRNP2 SMARCD3 HEXIM1 CNOT6 RCHY1 SFMBT2 CEBPG LHX4 EPO TNF RCOR1 KHDRBS3 ATF6 GHRH SNAI1 ZHX2 NPAS4 IRX4 ZFX SP3 PRDX3 NR2E1 ZFP41 HSF2 ZNF704 HNF4A LZTR1 ZNF641 UBP1 ERCC8 AR FOXK1 TIGD2 AIP TCF20 ELF5 CENPK NFE2L1 SLC11A1 ATAD2 VGLL1 SPDEF HNF1B JUN FOXH1 MED23 E2F5 CD86 ZNF830 POU2F2 EHF TBL1XR1 AHRR NSD3 ZCRB1 SMARCD2 MYCBP NIF3L1 SOX30 STAT5B KLF1 DGKQ VAV1 ONECUT3 NFX1 NCOA5 SUV39H1 CCNT2 DMRTC1B ERG ZBTB16 YY1 MGA APEX1 SMARCA1 SNAPC4 PRDM14 ZNF444 ATF3 ID2 AEBP2 BNC1 ZNF382 ZDHHC12 FOXI2 CHD7 POU2F3 UBE2I ZDHHC15 TFB1M SPIC SPI1 RFX4 MAPRE3 PTTG1 TSFM HOXC10 HDX ADNP2 CREBBP MEIS3 ZNF560 ZSWIM4 TFEC MYBL2 CDK8 HOXC4 ZNF483 TRIP4 ZFP36L2 TFAP2A ZNF189 ZCCHC3 USP21 NPAS2 UTF1 NR2F2 EFCAB6 SCML4 PHB2 ATXN7 ZNF385C SRY FOXP2 DNMT3B NFXL1 HIF3A TP53BP1 SOX8 ZNF207 NKRF SUFU ESF1 MXI1 RCOR2 CDX1 BTF3 SSBP2 ZDHHC6 LMO1 IFNG TAF5L TRAPPC2 NFYB ZNF212 EMX1 ZNF672 FOXC1 ZNF239 PCGF1 GATA3 MORC2 IKBKB IRAK1 AATF PMF1 FOXS1 ZNF462 MORC1 ZXDC NFIC ZDHHC16 FOSB SMYD1 HOXA4 HOXB1 ZC3H12D SIAH2 SPEN ZFYVE9 CTNNB1 TGFBRAP1 SCYL1 IRX5 FOXI1 ISL1 SCRT1 ZRANB2 SOX18 ZFYVE27 PRDM1 PIAS3 PCGF2 HDAC3 VPS72 RUVBL2 LRPPRC ZNF644 TFB2M DYRK1B TCF19 POU3F3 CRYM GSC ZNF618 E2F4 SIM2 ERCC6 ZNF703 OTX1 LBX1 ARID1B NEDD4 ELP4 PAX9 LEO1 BMP10 SCGB1A1 ZNF667 ARHGEF11 NEUROD2 FOXR2 ZFYVE1 ZFAND2A PCBD2 TFAP2E KCNH8 TCERG1 AEBP1 RFX6 SOX4 SUDS3 ZDHHC19 NKX1-2 BAZ1B CLOCK CBX5 ZNF575 PRDX2 DMBX1 CENPF ESR1 ZNF764 HTATIP2 INSM1 ZNF418 SCRT2 ARID4A BARHL1 ZNF583 ZDHHC7 SSX1 OLIG2 TCF7L1 KLF12 HOXA3 ZMYND10 SALL1 ZNF248 RASD1
Column: 41467_2018_7511_MOESM5_ESM.xlsx-Human_Master_regulators-Unnamed_1; 41467_2018_7511_MOESM5_ESM.xlsx-Stouffer_Integration-Unnamed_1
Caption: metastasis progression by interrogating genome-wide regulatory networks, or interactomes, for mouse and human prostate cancer**3**  Supplementary Data 3

Genes (136): KMT5A ASF1A SUZ12 RUVBL2 KMT2C PRMT5 SETD2 CDK2 ING4 SMARCA2 BRCA1 HDAC6 RING1 BRCA2 E2F6 MBD3 KAT2B UIMC1 ACTL6B SIRT5 COPRS EYA1 WDR77 CHD8 SMARCD2 L3MBTL3 MORF4L1 BCOR IL1B SMARCA1 SIRT3 DEK TAF9 MYOCD FOS TP53 CHD6 NSD3 SIRT7 TAL1 KAT5 SUDS3 BAZ1A KMT5C UHRF1 MRGBP ATXN7 BRD8 TWIST1 MORF4L2 CHAF1A PCGF2 CSDC2 TCF7L1 SMARCC1 SETDB1 RUVBL1 EMSY SUPT3H CHD3 EYA2 RERE APBB1 PHF12 BAZ2A SIRT6 MTF2 HDAC8 RBL1 KAT2A SMARCAD1 HDAC2 HLTF RB1 DNMT1 EYA3 NCOR1 HDAC4 TAF5L PAF1 APEX1 VDR CDKN2A TGFB1 CBX8 SATB1 SKI MTA2 SOX2 ZFP57 HSF4 SMARCD3 RBBP4 EHMT1 RUNX1T1 SOX15 ASF1B ELP1 ASXL1 HIRA LEO1 CBX7 SMARCA4 SUV39H1 VPS72 JAK2 UBE2N AEBP2 HMG20B IKZF1 ZNF473 HMGA1 NR3C2 PML ZZZ3 RPS6KA5 RCOR1 TRIM16 AATF ARID1B ASH2L DNMT3L SMARCA5 TAF5 PRMT7 TSPYL2 DNMT3B NSD2 PHF19 PHF20 HDAC11 CHAF1B SUPT5H SIRT1 KMT2A SOX9
Column: 41467_2018_7511_MOESM5_ESM.xlsx-Epigenomic_Master_regulators-Dataset_3D_List_of_conserved_master_regulators_in_the_epigenetic_category
Caption: metastasis progression by interrogating genome-wide regulatory networks, or interactomes, for mouse and human prostate cancer**3**  Supplementary Data 3

Paper: PMC6281610
